Paper: PMC10819593
Source: Rummagene, which extracts columns of genes from supplementary tables. Genes are given as human symbols even where the study used another organism, and not in the table's order.

Column: viruses-16-00130.nxml-Table_2-VP7
Genes (7): BAG6, C6orf47, CLIC1, GPANK1, PPT2, PRB3, WHR1
